Gene lists read by software from the paper's tables and supplementary files (Rummagene). Names were converted to human gene symbols, whatever the organism studied; row order is not kept.

Genes (121): ABI1 ACTR1A ACTR2 ALDOA ANXA6 ARCN1 ATP5F1B CAPRIN1 CASP14 CDK1 CHERP CITED1 CKB CLINT1 CNKSR3 CTNND1 CTPS1 CYCS DBR1 DLAT DNAJA1 DNAJA2 DRG1 EEF1A2 EIF2S1 EIF3C EIF3L ERCC8 ERP29 FAM50A FLG2 FLNA FLNC FUBP3 FYCO1 GIGYF2 GNPDA2 GPI GTF2F1 HABP4 HBG2 HBS1L HNRNPC HNRNPR HSD11B2 HSD17B4 HSPA8 HSPA9 IGBP1 IMMT KATNA1 KHDRBS1 KHDRBS2 KLC1 KPNA2 KRT17 KRT18 KRT33A KRT6A KRT72 LMNA LSG1 MAGEA4 MAGOH MAP4 MCCC1 MCM4 MISP MTHFD1 NCBP2 NDC80 NPLOC4 NUCLEOLIN PABPC1 PAFAH1B1 PC PCBP3 PDIA4 PHB2 PHGDH PLD3 PPA1 PPIL4 PSMC2 RBM8A RCC1L RCC2 RPL10A RPL23 RPS14 RPS2 RPS3A RPS4X RUVBL1 RUVBL2 S100A9 SACK1D SAMHD1 SEPTIN9 SGMS1 SLBP SLC25A6 SNRPB SNRPD3 SNW1 SSBP1 STOX1 SUCLG1 TAF15 TBC1D15 TIMM44 TRIM25 TUBAL3 TUBB6 TXLNA UBA52 VIM WDR1 WDR33 XRCC5 YBX1
Column: 41392_2025_2277_MOESM2_ESM.xls--1FSE_specific_binding_122-protein_name

Genes (65): ACTR1A ACTR3 ARCN1 ATP5F1B CHERP CNN3 CSDE1 CTNND1 DBR1 DSG1 EEF1A2 EIF2S1 EIF3C EIF3L ERCC8 FAM50A FLG2 FLNA FUBP3 GNPDA2 HBG2 HSD17B4 HSPA6 HSPA8 KHDRBS1 KIF5A KRT13 KRT6A LMNA MAGEA4 MAP4 MCM6 MCTS1 MTHFD1 NCAPH PABPN1 PC PCBP3 PEG10 PGD PGM2 PHB2 PPIL4 PSMC2 RPL10A RPL11 RPL27 RPS14 RPS3A RPS6 RUVBL2 S100A9 SLBP SNRPA SNRPB SNRPD3 SNW1 SSBP1 STRAP SUPT4H1 TUBB6 TXLNG UBA52 VCP WDR1
Column: 41392_2025_2277_MOESM2_ESM.xls--1PRF_specific_binding_65-protein_name

Genes (43): ACTR1A ARCN1 ATP5F1B CHERP CTNND1 DBR1 EEF1A2 EIF2S1 EIF3C EIF3L ERCC8 FAM50A FLG2 FLNA FUBP3 GNPDA2 HBG2 HSD17B4 HSPA8 KHDRBS1 KRT6A LMNA MAGEA4 MAP4 MTHFD1 PC PCBP3 PHB2 PPIL4 PSMC2 RPL10A RPS14 RPS3A RUVBL2 S100A9 SLBP SNRPB SNRPD3 SNW1 SSBP1 TUBB6 UBA52 WDR1
Column: 41392_2025_2277_MOESM2_ESM.xls-overlay_43-protein_name

Genes (143): ABI1 ACTR1A ACTR2 ACTR3 ALDOA ANXA6 ARCN1 ATP5F1B CAPRIN1 CASP14 CDK1 CHERP CITED1 CKB CLINT1 CNKSR3 CNN3 CSDE1 CTNND1 CTPS1 CYCS DBR1 DLAT DNAJA1 DNAJA2 DRG1 DSG1 EEF1A2 EIF2S1 EIF3C EIF3L ERCC8 ERP29 FAM50A FLG2 FLNA FLNC FUBP3 FYCO1 GIGYF2 GNPDA2 GPI GTF2F1 HABP4 HBG2 HBS1L HNRNPC HNRNPR HSD11B2 HSD17B4 HSPA6 HSPA8 HSPA9 IGBP1 IMMT KATNA1 KHDRBS1 KHDRBS2 KIF5A KLC1 KPNA2 KRT13 KRT17 KRT18 KRT33A KRT6A KRT72 LMNA LSG1 MAGEA4 MAGOH MAP4 MCCC1 MCM4 MCM6 MCTS1 MISP MTHFD1 NCAPH NCBP2 NDC80 NPLOC4 NUCLEOLIN PABPC1 PABPN1 PAFAH1B1 PC PCBP3 PDIA4 PEG10 PGD PGM2 PHB2 PHGDH PLD3 PPA1 PPIL4 PSMC2 RBM8A RCC1L RCC2 RPL10A RPL11 RPL23 RPL27 RPS14 RPS2 RPS3A RPS4X RPS6 RUVBL1 RUVBL2 S100A9 SACK1D SAMHD1 SEPTIN9 SGMS1 SLBP SLC25A6 SNRPA SNRPB SNRPD3 SNW1 SSBP1 STOX1 STRAP SUCLG1 SUPT4H1 TAF15 TBC1D15 TIMM44 TRIM25 TUBAL3 TUBB6 TXLNA TXLNG UBA52 VCP VIM WDR1 WDR33 XRCC5 YBX1
Column: 41392_2025_2277_MOESM2_ESM.xls-Sheet1-TAX

Genes (649): ABCF1 ABCF2 ABT1 ACOT9 ACSS2 AFF4 AGO2 AGPAT5 AHCYL2 AIMP1 AIMP2 ALYREF AMPD1 ANKHD1 ANXA2 AP2A1 AP2A2 AP3D1 AP3M1 APEX1 APOBEC3F ARG1 ARHGEF2 ARK2N ARMCX3 ASPH ATP5MK ATP5PO ATXN2L AURKAIP1 B3GALT6 BCAS2 BRIX1 BUB3 BUD13 BUD23 BYSL C11orf98 C1orf167 C1orf174 C1orf35 C8orf33 CA1 CALML5 CAPRIN1 CASP14 CCDC177 CCDC59 CCT8 CDC37 CDK6 CENATAC CHLSN CIRBP CKAP2L CLNS1A CMAS CMSS1 CMTR1 CNBP COPA COPS6 COXFA4 CPNE3 CRIP2 CSDE1 CSNK1A1 CSNK1E CSNK2A1 CSNK2A2 CSNK2B CWC22 DAP3 DARS1 DCAF13 DCAF16 DCD DDB1 DDX1 DDX10 DDX17 DDX21 DDX24 DDX27 DDX39B DDX3X DDX47 DDX5 DDX54 DDX6 DDX60 DEK DHX29 DHX30 DHX36 DHX37 DHX57 DHX9 DIRAS2 DKC1 DLST DNAJA1 DNAJA2 DNAJA3 DNAJC10 DNAJC2 DNAJC21 DNAJC9 DNTTIP1 DPM1 DRG1 DSC1 DSP DTWD2 EBNA1BP2 EEF1A2 EEF1D EEFSEC EIF2A EIF2AK2 EIF2S1 EIF2S2 EIF2S3 EIF3D EIF3I EIF4A3 EIF4B EIF4E EIF5AL1 EIF6 ELAVL1 ELOC EMG1 EML3 ENO1 ENO3 ERAL1 EWSR1 EXOSC1 EXOSC10 EXOSC2 EXOSC4 EXOSC5 EXOSC6 EXOSC8 EXOSC9 EZR FABP5 FAM111B FAM120A FAM50B FARS2 FAU FBXO2 FBXO6 FGA FLG2 FLII FMNL3 FRG1 FTL FTSJ1 FTSJ3 FXR1 FXR2 G3BP1 G3BP2 GAPDH GAR1 GARS1 GEMIN5 GLDC GLYR1 GNL1 GNL2 GNL3 GNL3L GPS2 GRSF1 GRWD1 GTF2H3 GTF2I GTPBP1 GTPBP2 GTPBP4 H1-0 H1-10 H1-2 H1-5 H2AZ2 HACD3 HADHB HBA2 HBD HDLBP HERC5 HMGA1 HMMR HNRNPC HNRNPD HNRNPF HNRNPLL HNRNPR HOXB4 HP1BP3 HSP90AB1 HSPA1B HSPA5 HSPA9 HSPB1 HSPE1 IFIT3 IGF2BP1 IGF2BP2 IGF2BP3 IGHMBP2 ILF2 ILF3 IMP4 JCHAIN JUP KARS1 KHDRBS1 KHSRP KIF2A KPLCE KPNA1 KPNA2 KPNA4 KPNB1 KPRP KRI1 KRR1 KRT18 KRT6B KRT74 KRT78 KRT80 LACRT LARP1 LARP4 LGALS1 LIN28B LLPH LMNA LOC102724594 LORICRIN LRP5 LRPPRC LRRC47 LRRC59 LSG1 LSM1 LSM14A LSM2 LSM4 LSM7 LTF LTV1 LUC7L2 LUZP1 LYAR LYZ MACROH2A1 MAGEA1 MAGEA4 MAGOH MAPK1 MAPKAPK2 MARK2 MAT2A MCM3 MCM7 MDH2 MED4 MEPCE METTL17 MIF MORF4L2 MOV10 MPG MRPL14 MRPL15 MRPL21 MRPL24 MRPL28 MRPL37 MRPL39 MRPL4 MRPL44 MRPL46 MRPL47 MRPL50 MRPL55 MRPL57 MRPS12 MRPS14 MRPS15 MRPS16 MRPS17 MRPS18C MRPS2 MRPS21 MRPS22 MRPS23 MRPS24 MRPS25 MRPS26 MRPS27 MRPS28 MRPS31 MRPS33 MRPS35 MRPS5 MRPS6 MRPS7 MRPS9 MRTO4 MSI2 MTDH MTHFD2 MTREX MYBBP1A NAF1 NAGK NAP1L1 NAT10 NCBP1 NDUFS7 NGDN NIFK NIP7 NKRF NMD3 NME1 NMNAT1 NOC4L NOL7 NOM1 NOP16 NOP2 NOP53 NOP58 NRDC NSA2 NSD2 NSUN2 NUMB NUP153 NXF1 NXF2B NXT1 OTUD6B PABPC1 PABPC1L PABPC4 PABPN1 PAICS PAIP1 PAK1IP1 PAWR PCBP1 PCBP2 PCBP3 PCDHAC2 PCMT1 PDLIM7 PEG10 PES1 PGAM5 PHB2 PHF6 PIK3C3 PIP PKM PLBD2 PLEKHH1 PLRG1 POLR1E POLR2C POLR2H POP1 POP7 PPAN-P2RY11 PPM1G PPP1CA PPP1CB PPP1R12A PPP1R12C PPP1R13L PPP2R5C PPP2R5E PPP3CB PPP6C PPP6R3 PRDM10 PRDX1 PRKAG1 PRKRA PRMT1 PRMT5 PRPS1 PRPS2 PRRC2B PSIP1 PSMA4 PSMB6 PTCD3 PTGES3 PTRH1 PURA PURB PUS1 PWP1 PYM1 QKI RARS1 RBBP4 RBM10 RBM14 RBM25 RBM28 RBM3 RBM42 RBMX RCC2 RECQL REXO4 RFC1 RFC2 RFC3 RFC4 RFC5 RIOK1 RIOX2 RLIG1 RNH1 RNMT RPF2 RPL10 RPL10A RPL11 RPL13 RPL13A RPL15 RPL18 RPL18A RPL19 RPL22 RPL23A RPL24 RPL26 RPL26L1 RPL27 RPL28 RPL29 RPL30 RPL31 RPL32 RPL34 RPL35A RPL36 RPL36A RPL37 RPL37A RPL38 RPL39 RPL4 RPL5 RPL6 RPL7 RPL7A RPL7L1 RPL9 RPLP0 RPLP1 RPLP2 RPP25 RPP30 RPP38 RPP40 RPS10 RPS11 RPS12 RPS13 RPS14 RPS15 RPS15A RPS16 RPS18 RPS19 RPS2 RPS20 RPS21 RPS24 RPS25 RPS26 RPS27 RPS27A RPS27L RPS28 RPS29 RPS3 RPS3A RPS4X RPS7 RPS8 RPS9 RPUSD3 RPUSD4 RRP1 RRP12 RRP1B RRS1 RSL1D1 RSL24D1 RTCB RTRAF RTTN RUVBL1 S100A10 S100A9 SACK1D SARS2 SART3 SAXO4 SDHA SEH1L SERPINB12 SERPINB3 SERPINE1 SF3B1 SF3B2 SF3B3 SFXN3 SGPL1 SHFL SIRT1 SKP1 SLBP SLC25A1 SLC25A11 SLC25A5 SLC4A5 SLFN5 SLX9 SMAD9 SMARCA5 SMC2 SMU1 SMURF2 SNRNP40 SNRNP70 SNRPA SNRPB SNRPB2 SNRPD1 SNRPD2 SNRPD3 SNRPF SNU13 SNW1 SPATS2 SPATS2L SPOUT1 SRBD1 SRP14 SRP9 SRPK2 SRRT SRSF3 SRSF7 SSB SSBP1 STAU1 STAU2 STRAP SURF2 SURF6 SUZ12 SYNCRIP TAMM41 TBL2 TCEA1 TCF25 TDRD12 TFB1M THAP11 THUMPD3 TIMM50 TMA16 TMEM33 TOMM20 TOP1 TOR4A TRA2A TRAM1 TRIM25 TRIM26 TRIM56 TRMT112 TRMT2A TRMT6 TRMT61A TSLIG3B TSLIG3C TSPYL1 TSPYL5 TSR1 TUBA1C TUFM TWF1 U2AF2 UBE2O UBTF UPF1 UPF3B USP10 USP7 UTP18 VPS16 VPS33A WDR5 WDR55 WDR6 WDR74 WDR77 WDR82 XRCC6 YBX1 YBX3 YWHAB YWHAH YWHAQ YWHAZ YY1 ZC2HC1A ZC3HAV1 ZCCHC10 ZCCHC3 ZCCHC9 ZFR ZNF207 ZNF346 ZNF384 ZNF574 ZNF622 ZNF691 ZNF706
Column: 41392_2025_2277_MOESM3_ESM.xls-SFLS_specific_binding_663-protein_name

Genes (496): ABCF1 ABCF2 ABT1 ACSS2 ACTG2 AFG2A AHSA1 ALB ALYREF AMER2 ANP32A ANXA2 AP2A1 APOBEC3F ARHGEF2 ARMCX3 ASPH ASS1 ATAD3A ATP5PO ATXN2L BAZ1B BCAS2 BRIX1 BROX BUB3 BUD13 BUD23 BYSL C1orf167 C8orf33 CAPRIN1 CASP14 CBLN1 CCDC177 CCDC59 CCDC86 CCN1 CDC42 CFAP20 CHERP CHLSN CHTOP CIRBP CKAP2L CMAS CNBP COPA COPE COPG1 CSDE1 DAP3 DARS1 DCD DDX1 DDX17 DDX18 DDX21 DDX24 DDX27 DDX31 DDX39B DDX3X DDX47 DDX5 DDX54 DDX6 DEK DHX29 DHX30 DHX36 DHX57 DHX9 DIMT1 DIRAS2 DKC1 DLST DNAJA1 DNAJA2 DNAJA3 DNAJB1 DNAJB11 DNAJB14 DNAJC10 DNAJC2 DNAJC21 DPM1 DRG1 DSC1 DSP EBNA1BP2 EEF1D EIF2AK2 EIF2S1 EIF2S2 EIF2S3 EIF3D EIF3L EIF4A3 EIF4B EIF4E EIF5AL1 EIF6 ELAVL1 EML3 ENO3 ERAL1 EWSR1 EXOSC1 EXOSC10 EXOSC2 EXOSC3 EXOSC4 EXOSC5 EXOSC6 EXOSC8 EXOSC9 EZR FABP5 FABP6 FAM120A FAM76B FAU FBXO2 FBXO6 FLG2 FMNL3 FMR1 FTSJ1 FXR1 FXR2 G3BP1 G3BP2 GAR1 GARS1 GFAP GLYR1 GNL2 GNL3 GRSF1 GRWD1 GTF3C4 GTPBP10 GTPBP4 H1-0 H1-10 H1-5 HACD3 HADHB HDLBP HERC5 HLTF HNRNPC HNRNPD HNRNPF HNRNPLL HNRNPR HOXB4 HP1BP3 HSP90AB1 HSPA1B HSPA5 HSPA9 HSPB1 IDH3B IFI16 IGF2BP1 IGF2BP2 IGF2BP3 ILF2 ILF3 IMP3 IPMK ISG20L2 JUP KHDRBS1 KHSRP KIF2A KIN KPNA2 KRI1 KRT13 KRT18 KRT19 KRT6C KRT72 KRT74 KRT75 KRT78 KRT80 LARP1 LARP4 LARP4B LGALS1 LIN28B LLPH LMNA LOC102724594 LORICRIN LRRC47 LRRC59 LSM14A LUC7L2 LYAR LYZ MAGEA4 MAPK1 MARK2 MBNL2 MCM3 MCM7 MDH2 MEPCE MIF MOGS MORF4L1 MOV10 MRM3 MRPL38 MRPL54 MRPS12 MRPS22 MRPS23 MRPS28 MRPS5 MRPS7 MRPS9 MRTO4 MSN MTDH MTFMT MTREX MYBBP1A MYEF2 MYL6 MYL9 NACA NAP1L1 NAT10 NCBP1 NCBP2 NDUFA10 NEMF NHP2 NIFK NIP7 NKRF NME1 NMNAT1 NOB1 NOC3L NOC4L NOL7 NOP16 NOP2 NOP53 NOP58 NPM3 NSD2 NSUN2 NSUN4 NUDT21 NUMB NUSAP1 NXF1 OXR1 PABPC1 PABPC4 PAIP1 PAK1IP1 PAWR PCBP1 PCBP2 PCDHAC2 PCLO PCMT1 PCNX2 PDIA6 PEG10 PES1 PGAM5 PHAX PHB2 PHF6 PINX1 PIP PKM PLRG1 POLDIP3 POLR1C POLR1E POLR1G POP1 POP4 POP7 POU4F3 PPM1B PRDX1 PRKRA PRMT1 PRPSAP1 PRR11 PSIP1 PSMA4 PTGES3 PURA PURB PWP1 QKI QPCTL RACGAP1 RBM10 RBM14 RBM28 RBM3 RBM34 RBM4 RBM42 RBM4B RBMX RCC2 RCL1 RECQL REXO4 RFC1 RFC3 RFC4 RIOX1 RIOX2 RNMT RO60 RPF2 RPL10 RPL10A RPL11 RPL13 RPL15 RPL18 RPL18A RPL21 RPL22 RPL23A RPL24 RPL26 RPL26L1 RPL27 RPL28 RPL29 RPL30 RPL31 RPL32 RPL34 RPL35A RPL36 RPL36A RPL36AL RPL37A RPL38 RPL4 RPL5 RPL6 RPL7 RPL7A RPL7L1 RPL9 RPLP0 RPLP1 RPLP2 RPP40 RPS10 RPS11 RPS12 RPS13 RPS14 RPS15 RPS15A RPS16 RPS18 RPS19 RPS2 RPS20 RPS24 RPS25 RPS26 RPS27 RPS27A RPS27L RPS28 RPS29 RPS3 RPS3A RPS4X RPS7 RPS8 RPS9 RRP1 RRP1B RRS1 RSL1D1 RTCB RTRAF RUVBL1 S100A9 SAXO4 SEC61A1 SERPINB12 SERPINB3 SERPINB4 SERPINB8 SF3B1 SF3B2 SF3B3 SGPL1 SHFL SKP1 SLBP SLC25A5 SMARCA5 SMU1 SMURF2 SNRPB SNRPB2 SNRPD1 SNRPD2 SNRPD3 SNRPF SNU13 SNW1 SPATS2L SPOUT1 SRP14 SRP9 SRPK2 SRRT SRSF3 SRSF5 SRSF7 SRSF9 SSB STAU1 STAU2 STRAP SURF2 SURF6 TARBP2 TARDBP TBL2 TBL3 TCF25 TFB1M THRAP3 TMA16 TMPO TOP1 TRA2A TRA2B TRIM25 TRIM26 TRIM56 TRIP4 TRMT10C TRMT112 TRMT1L TRMT6 TRMT61A TSLIG3B TSPYL5 TSR1 TUBA1C TUFM TWF1 U2AF2 UBTF UBXN1 UPF1 UPF3B USP10 UTP15 UTP18 UTP23 UTY WDR3 WDR5 WDR6 WDR74 XRCC6 YBX1 YBX3 YWHAQ YWHAZ ZC2HC1A ZC3HAV1 ZCCHC3 ZGPAT ZNF207 ZNF622
Column: 41392_2025_2277_MOESM3_ESM.xls-SFL_specific_binding_510-protein_name

Paper: PMC12166091
